Paper: PMC5777528
Source: Rummagene, which extracts columns of genes from supplementary tables. Genes are given as human symbols even where the study used another organism, and not in the table's order.

Column: v1.xml-Table_1-Gene_Chemical
Genes (22): APOA1, APOA5, APOB, APOC1, APOC2, APOE, AR, CDKN1A, EGFR, ESR1, HSD11B1, HSPA8, MYC, PPARG, RB1, SCARB1, SMARCA4, TERT, TP53, UBC, YWHAQ, YWHAZ

Column: v1.xml-Table_1-Gene_Chemical_1
Genes (26): APOA1, APOE, APP, AR, CDKN1A, CREB1, EGFR, ELAVL1, ESR1, GRB2, HNF4A, HSPA8, MYC, PPARA, PPARG, RB1, REL, SMARCA4, TERT, TP53, UBC, VCP, VHL, YWHAQ, YWHAZ, ZFP36

Column: v1.xml-Table_1-Gene_Chemical_2
Genes (28): APOA1, APP, AR, CDKN1A, CREB1, CXCL12, DLG4, EGFR, ELAVL1, ESR1, F2R, GPR12, GRB2, HNF4A, LATS2, MYC, NXF1, PPARG, RB1, REL, SMARCA4, TP53, UBC, VCP, VHL, YWHAQ, YWHAZ, ZFP36
